Paper: PMC6367586
Gene lists read by software from the paper's tables and supplementary files (Rummagene). Names were converted to human gene symbols, whatever the organism studied; row order is not kept.

Column: ijbsv15p0568.nxml--Name
Caption: was performed to detect relative mRNA expression level using primers as described in Table **2**  Primer sequences for the mRNA quantification by real-time PCRHO-1TP53OAS1MX1AP1S1MYD88AIP5CASP3CytCGAPDH
Genes (9): TP53, CASP3, MX1, GAPDH, AP1S1, HMOX1, OAS1, WWP1, MYD88
